Source: Rummagene, which extracts columns of genes from supplementary tables. Genes are given as human symbols even where the study used another organism, and not in the table's order.

Genes (2367): AAAS AARS2 AASS ABCA3 ABCB10 ABCB7 ABCC1 ABCC4 ABCD1 ABCD3 ABCE1 ABCF1 ABCF2 ABHD10 ABHD11 ABHD12 ABHD16A ACAA1 ACAA2 ACACA ACAD10 ACAD8 ACAD9 ACADM ACADS ACADSB ACADVL ACAT1 ACBD3 ACIN1 ACO2 ACOT13 ACOT9 ACOX1 ACP1 ACSF3 ACSL1 ACSL3 ACSL4 ACSS1 ACTB ACTG1 ACTN1 ACTN4 ACTR1A ADAM10 ADAM17 ADAR ADCY9 ADD1 ADD3 ADNP ADPGK AFDN AFF4 AFG3L2 AGK AGPAT5 AGPS AGRN AGTRAP AHCY AHNAK AIDA AIFM1 AIMP1 AIMP2 AK2 AK3 AK4 AKAP1 AKAP12 AKR1B1 AKR7A2 ALCAM ALDH18A1 ALDH1B1 ALDH3A2 ALDH4A1 ALDH5A1 ALDH6A1 ALDH7A1 ALDH9A1 ALDOA ALG1 ALG13 ALG2 ALG5 ALG6 ALG8 ALG9 ALYREF AMFR ANKLE2 ANKRD11 ANKRD46 ANO6 ANP32A ANPEP ANXA2 AP1B1 AP1G1 AP1M1 AP2A1 AP2A2 AP2B1 AP2M1 AP2S1 AP3D1 APEX1 API5 APMAP APOE APOO APOOL APP AQR ARCN1 ARF4 ARF5 ARF6 ARFGAP1 ARFIP1 ARG2 ARID4B ARL1 ARL15 ARL2 ARL6IP5 ARL6IP6 ARL8A ARL8B ARMC1 ARMC10 ARMCX3 ARPC3 ARPC4 ASAH1 ASCC3 ASPH ATAD1 ATAD3A ATAD3B ATF7IP ATL1 ATL2 ATL3 ATP11C ATP13A1 ATP1A1 ATP1A3 ATP1B1 ATP1B3 ATP2A2 ATP2B1 ATP2B4 ATP2C1 ATP5F1A ATP5F1B ATP5F1C ATP5F1D ATP5IF1 ATP5ME ATP5MF ATP5MG ATP5MJ ATP5MK ATP5PB ATP5PD ATP5PF ATP5PO ATP6AP1 ATP6AP2 ATP6V0A1 ATP6V0A2 ATP6V0C ATP6V0D1 ATP6V1A ATP6V1B2 ATP6V1E1 ATP6V1F ATP6V1G1 ATP7A ATPAF1 ATPAF2 ATRN ATRX AUH AUP1 B2M B3GAT3 B4GAT1 BAD BAG2 BAG6 BAK1 BANF1 BASP1 BAX BCAM BCAP29 BCAP31 BCAS2 BCAT2 BCKDHA BCKDHB BCKDK BCL2L13 BCLAF1 BCS1L BDH1 BEND3 BET1 BET1L BLM BLOC1S2 BLTP1 BNIP1 BOD1L1 BORCS5 BORCS7 BPHL BPNT2 BPTF BRD4 BRD8 BRI3BP BRIX1 BRK1 BSG BST2 BUB3 BUD31 BZW1 C15orf40 C15orf61 C19orf25 C1QBP C8orf82 CACNA2D2 CACYBP CAD CALD1 CALM3 CALR CALU CAMLG CANX CAPN5 CAPRIN1 CAPZA1 CAPZB CARD19 CARS2 CASK CASP7 CAT CBR4 CBX3 CCAR1 CCAR2 CCDC12 CCDC124 CCDC134 CCDC47 CCDC51 CCNB1 CCNB2 CCNK CCNL1 CCNY CCT2 CCT3 CCT4 CCT5 CCT6A CCT7 CCT8 CD109 CD151 CD276 CD2BP2 CD47 CD59 CD63 CD70 CD81 CD9 CD99 CD99L2 CDC37 CDC42 CDC42BPA CDC42BPB CDC50A CDC5L CDC73 CDH2 CDH6 CDIPT CDK1 CDK12 CDK5RAP3 CDK9 CDKAL1 CDKN2AIP CDS2 CELF1 CELSR1 CELSR2 CEMIP2 CENPF CERS2 CERS4 CERS5 CERS6 CFAP46 CFL1 CFL2 CGGBP1 CGREF1 CHAF1A CHCHD1 CHCHD3 CHCHD4 CHCHD6 CHD3 CHD4 CHDH CHERP CHID1 CHLSN CHP1 CHPT1 CHST14 CHTOP CIB1 CIRBP CISD1 CISD2 CIT CKAP4 CKAP5 CKB CKMT1A CLCC1 CLDN3 CLGN CLN6 CLPB CLPP CLPTM1 CLPTM1L CLPX CLTA CLTB CLTC CMC1 CMC2 CMTR1 CNBP CNIH4 CNNM4 CNOT1 CNOT12 CNP CNPY2 CNTNAP1 COA1 COA3 COA4 COA6 COA7 COL6A1 COLGALT1 COMT COMTD1 COPA COPB1 COPB2 COPE COPG1 COPS2 COPS3 COPS6 COPZ1 COQ3 COQ5 COQ7 COQ8A COQ8B COQ9 CORO1C COX11 COX16 COX17 COX19 COX20 COX4I1 COX5A COX5B COX6A1 COX6B1 COX6C COX7A2 COX7A2L COX7C COXFA4 CPD CPOX CPSF1 CPSF2 CPSF3 CPSF6 CPSF7 CPT1A CPT2 CPVL CRELD2 CRTAP CRYZ CS CSDE1 CSE1L CSNK2A2 CSNK2B CSRP2 CST3 CSTF1 CSTF2 CSTF3 CTBP1 CTBP2 CTCF CTNNA1 CTNNAL1 CTNNB1 CTNNBL1 CTNND1 CTR9 CTSA CTSC CTSD CUX1 CXADR CYB5B CYB5R1 CYB5R3 CYBA CYBC1 CYC1 CYCS CYFIP1 CYP20A1 CYP2S1 CYP51A1 CYSTM1 DAD1 DAG1 DAP3 DARS1 DARS2 DBN1 DBT DCAF7 DCAKD DCD DCHS1 DCXR DDB1 DDOST DDRGK1 DDX1 DDX17 DDX18 DDX21 DDX23 DDX24 DDX39A DDX39B DDX42 DDX46 DDX5 DDX50 DDX54 DDX6 DECR1 DEGS1 DEK DERL1 DERL2 DGAT1 DGLUCY DGUOK DHCR24 DHCR7 DHODH DHRS1 DHRS13 DHRS4 DHRS7 DHRS7B DHTKD1 DHX15 DHX16 DHX29 DHX30 DHX38 DHX9 DIABLO DIDO1 DIPK2A DIS3 DIS3L2 DLAT DLD DLG1 DLG3 DLST DMAC2L DNAH2 DNAJA1 DNAJA2 DNAJA3 DNAJB11 DNAJB12 DNAJB14 DNAJC1 DNAJC10 DNAJC11 DNAJC13 DNAJC19 DNAJC3 DNAJC5 DNAJC8 DNLZ DNM2 DNMT1 DOCK7 DOLPP1 DPM1 DPM3 DPP7 DPY19L1 DPY30 DSG2 DSP DST DSTN DTYMK DUT DYNC1H1 DYNLL1 EARS2 EBNA1BP2 EBP ECH1 ECHS1 ECI1 ECI2 ECSIT EDC4 EDEM3 EDF1 EEA1 EEF1B2 EEF1D EEF1E1 EEF1G EEF2 EFHD2 EFNB1 EFTUD2 EHBP1L1 EHMT2 EI24 EIF2A EIF2AK2 EIF2S1 EIF2S2 EIF3A EIF3B EIF3D EIF3E EIF3F EIF3G EIF3H EIF3I EIF3J EIF3K EIF3L EIF3M EIF4A1 EIF4A2 EIF4A3 EIF4B EIF4G1 EIF4G2 EIF5 EIF5B EIF6 ELAC2 ELAVL1 ELMOD2 ELOB ELOC ELOVL1 ELOVL5 ELOVL7 EMC1 EMC2 EMC3 EMC4 EMC6 EMC7 EMC8 EMD ENDOG ENO1 ENY2 EP400 EPB41 EPB41L2 EPB41L3 EPB41L5 EPHA2 EPHX1 EPRS1 EPS15L1 ERAL1 ERAP1 ERBIN ERG28 ERGIC1 ERH ERLEC1 ERLIN1 ERLIN2 ERMP1 ERO1A ERP29 ERP44 ESYT1 ESYT2 ETF1 ETFA ETFB ETFDH ETHE1 EXD2 EXOC2 EXOC4 EXOC5 EXOC7 EXOSC10 EXOSC2 EXOSC3 EXOSC4 EXOSC6 EXOSC8 EZR F11R FABP5 FADS1 FADS2 FAF2 FAHD1 FAHD2A FAM162A FAM177A1 FAM234A FAM241A FAM241B FAM3C FAR1 FARP1 FARS2 FARSB FASN FASTKD1 FASTKD4 FASTKD5 FAT1 FAU FBN2 FDFT1 FDPS FDX1 FDX2 FDXR FECH FEN1 FH FIP1L1 FIS1 FKBP10 FKBP11 FKBP14 FKBP2 FKBP3 FKBP7 FKBP8 FKBP9 FLAD1 FLNA FMC1 FN1 FNDC3A FOXRED1 FREM2 FSTL1 FTH1 FTL FUBP1 FUNDC2 FUS FXN FXR1 FXYD6 G3BP1 G3BP2 G6PC3 GABARAPL2 GADD45GIP1 GAK GALNT2 GALNT5 GANAB GAPDH GATAD2A GATB GATC GATD3 GATM GBA1 GBF1 GCAT GCDH GDAP1 GDPD1 GEMIN4 GEMIN5 GET1 GET3 GFER GFM1 GFM2 GGH GHITM GLB1 GLG1 GLIPR2 GLRX5 GLS GLUD1 GLUD2 GNA11 GNA13 GNAI1 GNAI2 GNAI3 GNAO1 GNAQ GNAS GNB1 GNB2 GNB4 GNG10 GNG12 GNG2 GNG5 GNG7 GNL3 GNPAT GNS GOLGA2 GOLGA4 GOLGA7 GOLGB1 GOLIM4 GOLM1 GOLPH3 GOLT1B GORASP2 GOSR1 GOSR2 GOT2 GPAA1 GPAT4 GPC1 GPC3 GPC4 GPD2 GPKOW GPM6A GPX1 GPX7 GPX8 GRAMD1A GRB2 GRHPR GRPEL1 GRPEL2 GRSF1 GRWD1 GSR GSTK1 GSTP1 GSTZ1 GTF2I GTF3C1 GTF3C2 GTF3C3 GTF3C4 GTF3C5 GTPBP10 GTPBP3 GTPBP4 GUF1 GUK1 GULP1 GUSB GXYLT1 H1-10 H1-2 H4C1 HACD2 HACD3 HACL2 HADH HADHA HADHB HAGH HARS2 HAX1 HCCS HCFC1 HDAC1 HDAC2 HDHD3 HDHD5 HDLBP HEATR1 HEBP1 HERC2 HEXA HEXB HIBADH HIBCH HIGD1A HIGD2A HINT2 HINT3 HIP1 HK1 HK2 HLA-A HLA-B HLA-C HM13 HMGA1 HMGB2 HMGB3 HMGCL HMGN5 HMOX1 HMOX2 HNRNPA0 HNRNPA2B1 HNRNPA3 HNRNPAB HNRNPC HNRNPD HNRNPDL HNRNPF HNRNPH1 HNRNPH2 HNRNPH3 HNRNPK HNRNPL HNRNPM HNRNPR HNRNPU HNRNPUL2 HP1BP3 HRAS HS2ST1 HSCB HSD17B10 HSD17B11 HSD17B12 HSD17B4 HSD17B7 HSD17B8 HSDL1 HSDL2 HSP90AA1 HSP90AB1 HSP90B1 HSPA13 HSPA4 HSPA5 HSPA8 HSPA9 HSPB1 HSPD1 HSPE1 HSPH1 HTATSF1 HTRA2 HUWE1 HYOU1 IARS1 IARS2 IBA57 ICMT IDE IDH2 IDH3A IDH3B IDH3G IDI1 IER3IP1 IGF2BP1 IGF2BP3 IGF2R IGFBP2 IGSF3 IK IKBIP ILF2 ILF3 IMMT IMPDH2 INPP5A INTS1 INTS3 IPO5 IPO7 ISCA1 ISCA2 ISCU ISOC1 ISOC2 ITCH ITGA2 ITGA4 ITGA5 ITGA6 ITGAV ITGB1 ITGB5 ITGB6 ITM2A ITPR2 ITPR3 IVD JAG2 JAGN1 JAM3 JUP KARS1 KATNAL2 KCTD5 KDELR1 KDELR2 KDM1A KDSR KGD4 KHDRBS1 KHSRP KIAA0319L KIAA2013 KIDINS220 KIF4A KIF5B KIFC1 KLRG2 KPNA2 KPNA3 KPNB1 KRAS KTN1 KYAT3 L2HGDH LACTB2 LAMA5 LAMB1 LAMB2 LAMC1 LAMP1 LAMP2 LAMTOR1 LAMTOR2 LAMTOR3 LAMTOR5 LAP3 LARP1 LARP4 LARP4B LARP7 LARS1 LARS2 LAS1L LBR LCLAT1 LDAH LDHA LDHB LEMD2 LEMD3 LEO1 LETM1 LGALS1 LGALS3BP LIAS LIG3 LIN7A LIN7C LLPH LMAN1 LMAN2 LMAN2L LMF2 LMNA LMNB1 LMNB2 LNPEP LONP1 LONP2 LPCAT1 LPCAT3 LPGAT1 LRBA LRP1 LRPAP1 LRPPRC LRRC1 LRRC47 LRRC59 LRRC8C LRRC8D LSG1 LSM2 LSM3 LSM4 LSM6 LSM8 LSR LSS LUC7L LUC7L3 LYAR LYN LYPLA1 LYRM2 LYRM4 LYRM7 M6PR MACF1 MACROD1 MAGOHB MAGT1 MALSU1 MAN2B1 MANF MAOA MAP4 MAP4K4 MAPRE1 MARCHF5 MARCKS MARCKSL1 MARS2 MARVELD1 MATR3 MAVS MAX MBLAC2 MBOAT7 MCAM MCAT MCCC1 MCCC2 MCEE MCFD2 MCM2 MCM3 MCM4 MCM5 MCM6 MCM7 MCU MDH1 MDH2 MDN1 ME2 MECR MED1 MED10 MED14 MED20 MED30 MEGF8 MESD METTL15 METTL9 MFF MFN1 MFN2 MGME1 MGST1 MGST2 MGST3 MIA2 MIA3 MICOS10 MICOS13 MIF MIMS1 MIMS2 MINPP1 MIPEP MIX23 MKI67 MLEC MLYCD MMAB MMGT1 MMUT MOB4 MOGS MORF4L1 MOV10 MPDU1 MPG MPHOSPH6 MPP1 MPST MPV17L2 MPZL1 MRC2 MRFAP1 MRGBP MRM1 MRM3 MRPL1 MRPL10 MRPL11 MRPL12 MRPL13 MRPL14 MRPL15 MRPL16 MRPL17 MRPL18 MRPL19 MRPL2 MRPL20 MRPL21 MRPL22 MRPL23 MRPL24 MRPL27 MRPL28 MRPL3 MRPL32 MRPL33 MRPL34 MRPL37 MRPL38 MRPL39 MRPL4 MRPL40 MRPL41 MRPL42 MRPL43 MRPL44 MRPL45 MRPL46 MRPL47 MRPL48 MRPL49 MRPL50 MRPL51 MRPL52 MRPL53 MRPL55 MRPL57 MRPL58 MRPL9 MRPS10 MRPS11 MRPS12 MRPS14 MRPS15 MRPS16 MRPS17 MRPS18A MRPS18B MRPS18C MRPS2 MRPS21 MRPS22 MRPS23 MRPS24 MRPS25 MRPS26 MRPS27 MRPS28 MRPS30 MRPS31 MRPS33 MRPS34 MRPS35 MRPS5 MRPS6 MRPS7 MRPS9 MRRF MRTO4 MSMO1 MSN MSRB2 MT-ATP6 MT-ATP8 MT-CO2 MT-ND5 MTA2 MTARC1 MTCH1 MTCH2 MTDH MTERF3 MTFP1 MTFR2 MTHFD1L MTHFD2 MTIF2 MTOR MTPAP MTREX MTX1 MTX2 MUL1 MYBBP1A MYCBP MYCBP2 MYDGF MYH10 MYL6 MYO10 MYO1C NAAA NACA NADK2 NAP1L1 NAP1L4 NAPA NAPG NARS1 NARS2 NAT10 NAT14 NAXE NBAS NCBP1 NCBP2 NCBP2AS2 NCKAP1 NCLN NCOR1 NCSTN NDC1 NDUFA10 NDUFA11 NDUFA12 NDUFA13 NDUFA2 NDUFA3 NDUFA5 NDUFA6 NDUFA7 NDUFA8 NDUFA9 NDUFAB1 NDUFAF2 NDUFAF3 NDUFAF4 NDUFAF5 NDUFAF7 NDUFB1 NDUFB10 NDUFB11 NDUFB2 NDUFB3 NDUFB4 NDUFB5 NDUFB6 NDUFB7 NDUFB8 NDUFB9 NDUFS1 NDUFS2 NDUFS3 NDUFS4 NDUFS5 NDUFS6 NDUFS7 NDUFS8 NDUFV1 NDUFV2 NDUFV3 NECTIN2 NENF NEO1 NES NFS1 NFU1 NFXL1 NHERF1 NHERF2 NHSL1 NIPSNAP1 NIPSNAP2 NIPSNAP3A NKRF NLN NME1 NME2 NME3 NME4 NNT NOA1 NOLC1 NOMO1 NONO NOP2 NOP9 NOSIP NOTCH2 NPC1 NPC2 NPLOC4 NPM1 NPM3 NPTN NRAS NSDHL NSF NSRP1 NSUN2 NSUN4 NT5C3A NT5DC2 NT5DC3 NTPCR NUBPL NUCB1 NUCB2 NUCLEOLIN NUDT16L1 NUDT19 NUDT21 NUDT8 NUDT9 NUMA1 NUP107 NUP133 NUP155 NUP160 NUP188 NUP205 NUP210 NUP35 NUP37 NUP43 NUP85 NUP93 NUP98 OAT OCIAD1 OCIAD2 OGDH OGDHL OGT OLA1 OPA1 OPA3 ORC3 ORC4 ORMDL1 OS9 OSBP OSBPL11 OSBPL8 OSBPL9 OSGEPL1 OSTC OXA1L OXCT1 P3H1 P3H3 P3H4 P4HA1 P4HA2 P4HB PA2G4 PABPC1 PABPC4 PABPN1 PACSIN3 PAF1 PAIP1 PAK4 PALM PALM3 PAM16 PARD3 PARK7 PARP1 PARP16 PARS2 PBXIP1 PC PCBP1 PCBP2 PCCA PCCB PCID2 PCK2 PCLAF PCM1 PCMT1 PCNA PCYOX1 PDCD5 PDE12 PDF PDHA1 PDHB PDHX PDIA3 PDIA4 PDIA5 PDIA6 PDK1 PDK3 PDLIM1 PDPR PDS5A PDSS2 PDZD11 PDZD8 PEBP1 PELP1 PEMT PES1 PET100 PEX11B PEX12 PEX14 PEX16 PEX19 PEX3 PFN1 PGAM5 PGK1 PGRMC1 PGRMC2 PHB1 PHB2 PHF3 PHF6 PHGDH PHYH PI4K2A PI4KA PICALM PIEZO1 PIGH PIGK PIGS PIGT PIGU PIN1 PIP4P1 PIP5K1A PITRM1 PKM PKMYT1 PKN2 PLAAT3 PLCH1 PLEC PLEKHA5 PLEKHG4B PLGRKT PLK1 PLOD1 PLOD2 PLOD3 PLRG1 PLXNA1 PLXNA3 PLXNB2 PM20D2 PMPCA PMPCB PNKD PNN PNPLA6 PNPLA8 PNPT1 PODXL POFUT1 POFUT2 POGLUT1 POGLUT2 POGLUT3 POLDIP2 POLE POLE4 POLR1A POLR2A POLR2H POLRMT POMK PON2 POP1 POP7 POR POU5F1 PPA2 PPFIA1 PPIA PPIB PPIC PPIF PPIH PPIL1 PPIL4 PPOX PPP1CA PPP1CB PPP1CC PPP1R10 PPP1R8 PPP2R1A PPT1 PRC1 PRCP PRDX1 PRDX2 PRDX3 PRDX4 PRDX5 PRDX6 PREB PRKAR1A PRKAR2A PRKCD PRKCI PRKCSH PRKDC PRMT1 PRODH PRORP PRP4K PRPF19 PRPF3 PRPF31 PRPF38B PRPF4 PRPF40A PRPF6 PRPF8 PRPS1 PRRC2C PRSS12 PSAP PSMA1 PSMA2 PSMA3 PSMA4 PSMA5 PSMA6 PSMA7 PSMB1 PSMB2 PSMB3 PSMB4 PSMB5 PSMC1 PSMC2 PSMC3 PSMC4 PSMC5 PSMC6 PSMD1 PSMD11 PSMD12 PSMD13 PSMD2 PSMD3 PSMD4 PSMD6 PSMD7 PSMD8 PSPC1 PTBP1 PTBP2 PTCD3 PTDSS1 PTDSS2 PTGES2 PTGES3 PTGFRN PTGR3 PTK7 PTP4A2 PTPMT1 PTPN1 PTPN13 PTPRA PTPRF PTPRG PTPRJ PTPRS PTRH2 PTRHD1 PUF60 PUS1 PVR PXMP2 PXMP4 PYCR1 PYCR2 QDPR QKI QPCTL QRSL1 QSOX2 RAB10 RAB11A RAB11B RAB12 RAB13 RAB14 RAB18 RAB1A RAB1B RAB21 RAB23 RAB24 RAB29 RAB2A RAB2B RAB31 RAB35 RAB3A RAB3B RAB3D RAB3GAP2 RAB43 RAB4A RAB5A RAB5B RAB5C RAB5IF RAB6A RAB6B RAB7A RAB8A RAB8B RAB9A RABL3 RACK1 RAD50 RALA RALB RALY RAN RANBP2 RANGAP1 RAP1A RAP1B RAP2B RAP2C RARS1 RARS2 RAVER1 RBBP4 RBBP6 RBBP7 RBM10 RBM17 RBM25 RBM26 RBM3 RBM39 RBM8A RBMX RBPMS2 RCC1 RCC2 RCE1 RCN1 RCN2 RCN3 RDH10 RDH11 RDH13 RDH14 RDX REEP2 REEP5 REEP6 REPS1 RER1 RETSAT RFC1 RFC2 RFC3 RFC4 RFT1 RHEB RHOA RHOG RHOT1 RHOT2 RIDA RIOX1 RMDN1 RMDN3 RMND1 RNF20 RNMT ROBO1 RP2 RPA3 RPL10 RPL10A RPL11 RPL12 RPL13 RPL13A RPL14 RPL15 RPL17 RPL18 RPL18A RPL19 RPL21 RPL22 RPL23 RPL23A RPL24 RPL27 RPL27A RPL28 RPL29 RPL3 RPL30 RPL31 RPL32 RPL34 RPL35 RPL35A RPL36 RPL38 RPL4 RPL5 RPL6 RPL7 RPL7A RPL8 RPL9 RPLP1 RPLP2 RPN1 RPN2 RPS11 RPS12 RPS13 RPS14 RPS15 RPS15A RPS16 RPS17 RPS18 RPS19 RPS2 RPS20 RPS21 RPS23 RPS24 RPS25 RPS27 RPS28 RPS29 RPS3 RPS3A RPS4X RPS5 RPS6 RPS7 RPS8 RPS9 RPSA RRAS RRAS2 RRBP1 RRP12 RSL1D1 RSRC2 RTCB RTN2 RTN3 RTN4 RTN4IP1 RTRAF RUVBL1 RUVBL2 S100A10 SACM1L SAFB SAFB2 SAMM50 SAP18 SAR1A SAR1B SARNP SARS2 SART1 SCAF8 SCAMP1 SCAMP2 SCAMP3 SCAMP4 SCAP SCARB1 SCARB2 SCARF2 SCCPDH SCD SCFD1 SCFD2 SCO1 SCO2 SCP2 SCPEP1 SCRIB SDC1 SDC2 SDCBP SDF2 SDF2L1 SDF4 SDHA SDHAF2 SDHAF3 SDHB SDHC SDHD SDR39U1 SEC11A SEC11C SEC22B SEC23A SEC61A1 SEC61A2 SEC61B SEC61G SEC62 SEC63 SEH1L SEL1L SELENOF SELENOH SELENOI SELENOK SELENOM SELENON SELENOS SELENOT SEPTIN7 SEPTIN9 SERBP1 SERPINH1 SETD1A SETD2 SF1 SF3A1 SF3A2 SF3A3 SF3B1 SF3B2 SF3B3 SF3B4 SF3B5 SF3B6 SFPQ SFSWAP SFXN1 SFXN4 SGPL1 SGPP1 SGTA SH3GLB1 SHMT2 SIGMAR1 SIL1 SIN3A SKIC8 SKP1 SLC12A2 SLC12A7 SLC16A1 SLC16A10 SLC16A3 SLC1A5 SLC25A1 SLC25A10 SLC25A11 SLC25A12 SLC25A13 SLC25A17 SLC25A20 SLC25A22 SLC25A24 SLC25A3 SLC25A4 SLC25A5 SLC25A6 SLC27A2 SLC27A4 SLC29A1 SLC2A1 SLC30A1 SLC30A7 SLC33A1 SLC35B2 SLC35E1 SLC37A4 SLC38A5 SLC39A10 SLC39A14 SLC39A6 SLC3A2 SLC44A1 SLC4A7 SLC5A6 SLC6A6 SLC6A8 SLC7A1 SLC7A5 SLC7A6 SLIRP SLTM SMARCC1 SMC1A SMC3 SMC4 SMCHD1 SMIM11 SMIM12 SMIM20 SMNDC1 SMU1 SNAP23 SNAPIN SND1 SNRNP200 SNRNP27 SNRNP40 SNRNP70 SNRPA SNRPA1 SNRPB2 SNRPD1 SNRPD2 SNRPD3 SNRPE SNRPF SNTB2 SNU13 SNW1 SNX2 SNX3 SOAT1 SOD1 SOD2 SON SORL1 SORT1 SPART SPCS1 SPCS2 SPCS3 SPNS1 SPR SPRYD4 SPTAN1 SPTBN1 SPTBN2 SPTLC1 SPTLC2 SQLE SRC SREK1 SRP14 SRP19 SRP54 SRP68 SRP72 SRP9 SRPK1 SRPRA SRPRB SRRM1 SRRM2 SRRT SRSF1 SRSF10 SRSF11 SRSF3 SRSF5 SRSF6 SRSF7 SRSF9 SSB SSBP1 SSR1 SSR3 SSR4 SSRP1 STAG2 STARD7 STARD9 STIM1 STIP1 STK11IP STMN1 STOM STOML2 STRAP STRN STT3A STT3B STX10 STX12 STX18 STX4 STX5 STX7 STXBP1 STXBP3 SUB1 SUCLA2 SUCLG1 SUCLG2 SUGT1 SUMF2 SUMO1 SUN2 SUPT16H SUPT5H SUPV3L1 SURF4 SUSD5 SYAP1 SYMPK SYNCRIP SYNE2 SYNGR1 SYNGR2 SYNJ2BP SYPL1 SYVN1 TACC1 TACO1 TAGLN2 TAMM41 TAOK1 TAP1 TAP2 TAPBP TARDBP TARS2 TBL2 TCEA1 TCERG1 TCF25 TCOF1 TCP1 TDRKH TECR TEX10 TEX264 TFAM TFB2M TFCP2 TFRC THEM4 THEM6 THNSL1 THOC2 THOC3 THRAP3 THYN1 TIMCC TIMM10 TIMM10B TIMM13 TIMM17B TIMM21 TIMM29 TIMM44 TIMM50 TIMM8A TIMM8B TIMM9 TIMMDC1 TJP1 TJP2 TLN1 TM9SF2 TM9SF3 TMA7 TMBIM6 TMCO1 TMED10 TMED2 TMED3 TMED4 TMED5 TMED7 TMED9 TMEM106B TMEM109 TMEM11 TMEM126A TMEM126B TMEM128 TMEM147 TMEM14C TMEM160 TMEM161A TMEM165 TMEM167A TMEM192 TMEM205 TMEM214 TMEM223 TMEM242 TMEM245 TMEM256 TMEM258 TMEM259 TMEM33 TMEM35A TMEM38B TMEM41A TMEM41B TMEM43 TMEM47 TMEM65 TMEM70 TMEM9 TMEM97 TMF1 TMLHE TMPO TMT1A TMTC3 TMX1 TMX2 TMX3 TMX4 TNPO1 TOMM20 TOMM22 TOMM40 TOMM5 TOMM6 TOMM70 TOP1 TOPBP1 TOR1A TOR1AIP1 TOR1AIP2 TOR1B TOR3A TP53BP1 TP53I11 TPBG TPD52 TPD52L1 TPD52L2 TPI1 TPM1 TPM3 TPM4 TPP1 TPP2 TPR TPT1 TRA2A TRA2B TRABD TRAM1 TRAP1 TRIAP1 TRIM28 TRIM4 TRIP11 TRIP12 TRIR TRMT10C TRMU TRNT1 TRRAP TSFM TSLIG2 TSLIG3A TSLIG3B TSPO TST TTC1 TTC19 TUFM TXN TXN2 TXNDC12 TXNDC5 TXNL1 TXNL4A U2AF2 U2SURP UBAC2 UBAP2L UBE2A UBE2G2 UBE2I UBE2J1 UBE2L3 UBE2N UBE4A UBL4A UBP1 UBQLN1 UBR5 UBTF UBXN4 UFC1 UFD1 UFL1 UFM1 UFSP2 UGGT1 UGGT2 UHRF1 UNC93B1 UPF1 UQCC1 UQCC2 UQCC3 UQCC4 UQCC5 UQCC6 UQCR10 UQCRB UQCRC1 UQCRC2 UQCRH UQCRQ USO1 USP10 USP3 USP39 USP7 UTP20 UTRN UTS2 VAMP2 VAMP3 VAMP7 VAPA VAPB VARS2 VAT1 VCL VCP VDAC1 VDAC2 VDAC3 VIM VIRMA VKORC1 VKORC1L1 VMA12 VMA21 VMA22 VMP1 VPS13A VPS13C VPS35 VRK1 VRK2 VTI1B VWA8 WARS2 WBP11 WDFY1 WDR1 WDR18 WDR33 WDR44 WDR5 WDR82 WFS1 WLS WTAP XAB2 XPNPEP3 XPO1 XPO4 XPO5 XRCC5 XRCC6 XRN2 XTBD1 XXYLT1 YARS2 YBEY YBX1 YBX3 YES1 YIF1B YME1L1 YTHDC1 YWHAB YWHAE YWHAG YWHAH YWHAQ YWHAZ YY1 ZC3H11A ZC3H13 ZC3H18 ZC3H4 ZC3HAV1 ZCCHC8 ZFPL1 ZMPSTE24 ZMYM2 ZMYM4 ZMYND8 ZNF207 ZNF318 ZNF516 ZNF598 ZNF638 ZRANB2 ZW10
Column: pnas.2100558118.sd06.xlsx-S6-Unnamed_1

Genes (102): ABCB10 ADPGK AFG3L2 AGPS ATP5F1A ATP5F1B ATP5F1C ATP5F1D ATP5IF1 ATP5ME ATP5MF ATP5MG ATP5MJ ATP5MK ATP5PB ATP5PD ATP5PF ATP5PO ATPAF2 C15orf61 CALU CHCHD3 CLPX COX4I1 COX5A COX5B COX6C COX7A2 CYC1 DHX16 DLST DNAJA3 DNAJC19 ETFDH FAM162A FKBP8 FMC1 GHITM GNB1 HADHA HADHB HCCS HNRNPU HSPA5 HSPA9 HSPD1 IMMT LETM1 LRP4 LRPPRC LRRC59 MOGS MPC2 MRPL13 MT-ATP6 MT-ATP8 MT-CO2 NDUFA9 NDUFAB1 NDUFB10 NNT NUCLEOLIN OAT OCIAD1 OCIAD2 PHB1 PHB2 POLDIP2 PRODH RAB5C RAB7A RCN2 RPL23 RPL38 RPS16 RPS18 SDHA SDHB SFXN1 SLC25A1 SLC25A11 SLC25A13 SLC25A3 SLC25A5 SLC25A6 SLIRP SLIT1 STOML2 TIMMDC1 TMED10 TMEM126A TMEM70 TOMM70 UQCR10 UQCRB UQCRC1 UQCRC2 VDAC1 VDAC2 YBX1 YME1L1 ZNF608
Column: pnas.2100558118.sd10.xlsx-S10-Unnamed_1

Genes (502): AARS2 ABCB10 ABCB7 ABCD3 ACACA ACAD9 ACADVL ACAT1 ACOT9 ACSL3 ACSL4 ACTN4 ADPGK AFG3L2 AGK AGPS AIFM1 AIMP1 AKAP1 ALDH18A1 ALDH1B1 ALDH2 ALDH3A2 AP2B1 APMAP ATAD1 ATAD3A ATP1A1 ATP2A2 ATP2B1 ATP5F1A ATP5F1B ATP5F1C ATP5F1D ATP5ME ATP5MG ATP5PB ATP5PD ATP5PF ATP5PO ATP6AP2 ATP6V1A ATXN2L BAG2 BASP1 BCAP31 BNIP1 BSG C1QBP CALR CALU CANX CASP7 CCAR1 CCDC47 CCDC51 CCT8 CD47 CDC42 CDC5L CDK5RAP3 CHCHD3 CHERP CKAP4 CLCC1 CLPB CLPP CLPX CLTC COLGALT1 COPA COX4I1 COX5A COX5B COX7A2 CPD CPSF6 CS CSE1L CSKMT CSNK2B CSTF2 CSTF3 CTNNA1 CTNND1 CYB5B CYB5R3 CYC1 DAP3 DARS2 DBT DCD DDOST DDX17 DDX21 DDX23 DDX42 DDX46 DDX5 DDX50 DHCR7 DHODH DHX15 DHX30 DHX9 DLAT DLD DLST DNAJB11 DNAJC11 ECH1 ECHS1 ECI2 ECSIT EFTUD2 ELAVL1 EMC1 EMC2 EMD EPB41L2 EPB41L3 EPHX1 EPRS1 ERLIN1 ERLIN2 ERMP1 ESYT1 ESYT2 ETFA ETFB ETFDH EXOSC10 EXOSC3 FAF2 FAM8A1 FAR1 FECH FUBP1 GANAB GAPDH GHITM GLS GNAS GNPAT GOLGA3 GOLGA5 GOLIM4 GOT2 GPD2 GRPEL1 GRSF1 GTF2I H1-10 HACD3 HADHA HADHB HAX1 HK1 HM13 HMOX2 HNRNPA2B1 HNRNPAB HNRNPD HNRNPF HNRNPH1 HNRNPK HNRNPL HNRNPM HNRNPU HNRNPUL1 HSD17B10 HSD17B4 HSP90AB1 HSP90B1 HSPA5 HSPA8 HSPA9 HSPD1 HSPE1 HYOU1 IARS1 IARS2 IDH3A IGF2BP1 IKBIP ILF2 ILF3 IMMT INA INF2 IRS4 ITGB1 ITPR3 JUP KARS1 KHSRP KPNA2 KPNB1 KRT18 KTN1 LAMP1 LARP1 LBR LETM1 LMAN1 LMAN2 LMNB1 LMNB2 LONP1 LRPPRC LRRC59 LSG1 LSM12 MAGT1 MARCKS MARCKSL1 MCCC1 MCCC2 MDH2 MDN1 MIA3 MLEC MOGS MRM3 MRPL1 MRPL11 MRPL12 MRPL15 MRPL16 MRPL19 MRPL24 MRPL37 MRPL38 MRPL39 MRPL43 MRPL44 MRPL45 MRPL46 MRPL47 MRPL49 MRPL50 MRPL9 MRPS15 MRPS18B MRPS2 MRPS22 MRPS23 MRPS26 MRPS27 MRPS34 MRPS35 MRPS5 MRPS7 MRPS9 MT-CO2 MT-ND2 MT-ND5 MTCH1 MTCH2 MTDH MTHFD1L MTHFD2 MTX1 MTX2 NAPA NCLN NCSTN NDC1 NDUFA10 NDUFA2 NDUFA9 NDUFAF1 NDUFAF3 NDUFAF4 NDUFB10 NDUFB11 NDUFB4 NDUFB9 NDUFC2 NDUFS1 NDUFS2 NDUFS3 NDUFS6 NDUFS8 NDUFV1 NDUFV2 NDUFV3 NEFL NFXL1 NKRF NNT NONO NOP2 NPM1 NSF NT5DC2 NUCB2 NUCLEOLIN NUFIP2 NUP107 NUP133 NUP160 NUP210 NUP35 NUP93 NUP98 OAT OCIAD1 OGDH OPA1 OSBP OSBPL8 OXA1L P4HA1 P4HB PC PCBP1 PCBP2 PCCA PCCB PCMT1 PCYOX1 PDHA1 PDHB PDHX PDIA3 PDIA6 PEX14 PGAM5 PGRMC1 PGRMC2 PHB1 PHB2 PIGS PIGT PLEKHA5 PMPCA POLDIP3 POR PRDX3 PRDX4 PRKCSH PRKDC PRPF19 PRPF40A PRPF8 PTCD3 PTPN1 PYCR2 RAB10 RAB18 RAB21 RAB2A RAB5C RAB7A RAD50 RANBP2 RANGAP1 RARS1 RBM10 RBM17 RBM25 RBM26 RCN1 RDH11 RDH13 RER1 RHOT2 RPL10A RPL12 RPL13 RPL14 RPL29 RPL3 RPL4 RPL6 RPL7 RPL7A RPL8 RPLP2 RPN1 RPN2 RPS19 RPS2 RPS25 RPS3 RPS3A RPS5 RPS6 RPS7 RPS8 RPSA RRBP1 RTN3 RTN4 RUVBL2 SACM1L SAMM50 SARNP SARS2 SCAMP3 SCARB1 SCFD1 SCO2 SDHA SDHB SEC22B SEC62 SEC63 SF3A1 SF3A3 SF3B1 SF3B2 SF3B3 SF3B4 SFPQ SFXN1 SFXN3 SFXN4 SHMT2 SIN3A SLC16A1 SLC1A5 SLC25A1 SLC25A10 SLC25A11 SLC25A13 SLC25A21 SLC25A24 SLC25A3 SLC25A4 SLC25A5 SLC25A6 SLC3A2 SLIRP SNAP23 SNRPA1 SPTAN1 SPTBN1 SQOR SRP68 SRP72 SRPRA SRPRB SRRM2 SRSF1 SRSF3 SRSF6 SRSF7 SSR1 STIM1 STOML2 STT3A SUCLA2 SUMO1 SYNCRIP TACC1 TARDBP TECR TFAM TFRC TIMM13 TIMM50 TMED4 TMED9 TMEM126B TMEM214 TMEM33 TMEM43 TMEM70 TMPO TMUB1 TMX1 TOMM22 TOMM40 TOMM70 TOP1 TOR1AIP2 TP53 TPP2 TPR TRAP1 TRIM28 TUFM U2SURP UFL1 UQCRC1 UQCRC2 UTRN VAMP8 VAPA VAPB VAT1 VCP VDAC1 VDAC2 VDAC3 VIM XRCC6 YBX1 YME1L1 ZC3H18
Column: pnas.2100558118.sd25.xlsx-S25-Unnamed_1

Paper: PMC8020751 (part 1 of 2)
